Paper: PMC1574340
Source: Rummagene, which extracts columns of genes from supplementary tables. Genes are given as human symbols even where the study used another organism, and not in the table's order.

Column: 1471-2407-6-221-S2.xls-131_defferent_genes_pub-Symbol
Caption: data from two groups. Values of P < 0.05 were considered statistically significant (see **Additional file 2**)  Additional File 2130 differential expressed genes from microarray. The data provided differential expressed genes with ID, name, location and p-values  Click here for file
Genes (115): DAP3, MAPT, SNRNP70, USP2, USP7, IKBKG, CCT5, PDCD6IP, STK4, ARPC2, SET, HNRNPU, GPR132, DDB2, IGFBP5, IL18, XRCC6, PYDC1, CAPNS1, TMBIM6, ITGAV, FADD, CCNA2, DPF2, CD99, LGALS3, DDIT3, MRPS30, DYNLL1, JAG1, LGALS9, CYC1, THOC1, EIF5A, CORO1C, AATF, HIF1A, PTEN, EDA2R, PSMD11, CLDN3, RAD21, NUCLEOLIN, DNPH1, MAP2K3, EIF4G2, IRAK1, NCOA6, UBE4B, IL10, IL10RA, MAPK1, SFN, PLD2, RAC1, RNF34, HMGA1, TP53BP1, NUCKS1, TFDP1, IFI16, PLAC8, PPP1R15A, COQ8A, TP53I11, PRPF8, MT-ATP6, TEP1, WDR12, TXN, CSE1L, TOB1, IFI35, BAG2, ZFP91, S1PR3, NFATC2, ARMC10, STAT5B, CTNNB1, PLIN3, ITGB1, IRAK2, MYBL2, CRADD, NDRG1, APP, DHCR24, TTL, CABIN1, CDK2, PPP2R1B, ANP32E, YWHAE, EIF3M, RARA, GTF3C3, CCAR1, LITAF, PDCD5, SOX4, ENAH, LGALS12, BAG3, WTAP, RHOA, PRKCB, CTSD, SOD1, BCL10, PDIA2, CELF2, PTMA, NFKBIA, RPLP0

Column: 1471-2407-6-221-S3.xls-Book1-Unnamed_1; 1471-2407-6-221-S1.xls-1548_array_data-Symbol
Caption: statistically significant (see Additional file 2). Moreover, referenced data from SAM was calculated (see **Additional file 3**)  Additional File 3SAM result of microarray data. The data was producted by SAM  Click here for file
Genes (1186): G6PD, PPIF, IAPP, TXN2, MAPK9, OAS2, AK2, BHLHE40, BNIP3L, NEU3, TM2D1, RTN4, CD274, ELANE, PARP4, RORC, IL1A, STK4, TNFRSF10C, SREBF1, MAPK8IP1, JMJD6, TP53BP1, BIRC2, APLP1, DEDD2, CARD9, MT-ATP6, CIITA, EID1, DMRT2, EIF3M, PRDX5, OAS3, CHUK, PTBP1, SH3KBP1, SSTR2, HIP1, FASN, TOP2A, SPINK7, WDR4, CD14, CCNK, TNRC6C, PTPRH, CAPN7, PHLDA2, DNASE2, SMPD1, TLR5, CDH1, MINDY3, NLRX1, CD79B, CHRNA7, CSRNP1, LTA, PHLDA1, PLEKHF1, NLRC5, GML, PDCD5, CD38, DAXX, AHR, BMP7, NMI, ZSCAN16, MYCT1, PAK6, IL2RA, PRKAA2, MAP2K6, TNFSF15, CD53, TRRAP, AXL, TNFRSF11B, VTN, IL18RAP, SLC6A6, GHITM, SNCG, WRN, HMGN3, MAP3K7, EDN1, NR3C1, CKS1B, MAD1L1, HTT, BAG5, PLSCR3, PLSCR2, ARMC10, HSPA2, MAPK3, PPP1R13L, SH3GLB1, CASP7, ANGPT2, UNC5CL, NLRP8, MDM4, STAT1, LITAF, RNF41, RARB, IRS1, LEP, BBC3, CCN4, CD48, RELT, PRNP, CDKN1C, SPN, PIAS1, PAK2, LGALS8, COLEC12, PRODH, DAD1, PRKN, KAT5, PLA2G6, NOL3, CCR5, DDIT3, IL1R1, THYN1, API5, WWOX, KDR, KIF20A, RABEP1, SST, UBR2, PCBP4, TNFRSF9, ACIN1, CTSD, KRAS, CD4, PRKCB, BAG2, BAG1, NLRP3, GLP2R, GNB1L, PRKD1, CASP2, DNPH1, GADD45GIP1, WDR5, POLR2L, GTSE1, C1D, MRPL16, BACE1, PPP1R15A, OLR1, FOXO1, HNRNPD, EIF2AK2, TNFRSF19, CYCS, MEP1B, CCDC80, ITGB3, IER3, APOL3, ACKR5, CD2, PTH, RARG, FBXO40, RUVBL2, CDKN1B, CORO1C, RAC1, HRG, RAD23B, SIAH2, SPATA4, TAX1BP1, USP7, BCL2L13, IL4, AVEN, EPB41L3, THAP12, GADD45G, GAGE7, SFTPD, PYCARD, CLDN3, FIS1, MT1A, XAF1, NLRP10, STK3, TNFRSF13B, FN1, EP300, SFRP2, ITGB1, SELL, IRAK1, PDZRN3, APAF1, CASP3, TNFRSF8, BAK1, BCAP31, IFT57, TP53I11, TRAF1, ABCB1, CSRNP3, ENTPD1, DOCK1, CDKN1A, PLEKHM1, UNC13B, GZMB, HYOU1, FAIM2, FASTKD2, EGR1, AGTRAP, EIF4G2, HSPA1B, DNASE1L3, MFN2, PTGER3, CARD14, SYVN1, TIMP1, AURKA, CDKN2A, C18orf21, ACOT13, DDIT4, YWHAQ, RIPK2, NCF1, TF, TNNT2, ADAM17, SFRP5, CIDEC, UNC5D, PPARG, TTLL3, GULP1, PLSCR1, FGFR1, NTS, TP53INP1, POLR2I, TLR8, GCG, SHISA5, FASTKD4, NGFR, OVCA2, CARD18, THOC1, NLRP7, PPARD, EPO, VDAC1, GRIK5, S100A9, SMARCB1, PRKAB1, LGALS1, TAB1, IRAK3, RNF130, FASLG, ARHGEF6, PRKCA, NOTCH1, TAF6, TNFRSF10A, BCAP29, HSPA5, CCNA2, S100A8, ILK, RAD23A, CELF2, APEX1, SMAD5, PTAFR, AREG, IL10RA, CASP1, FAIM, AIM2, TLE5, SLC25A4, F2, TNFSF14, PRL, FERMT3, TNFSF12-TNFSF13, CDC6, CD70, NLRC4, NME6, TNFRSF21, KRT18, IL15, MAGED1, KRTAP4-4, DNASE1, MRPS10, E2F1, ETV5, ROCK1, SNN, ITGA4, ATG4D, NLRP4, SERPINB13, TERT, CD40, EDAR, FANCC, CIDEA, STAT5A, DES, GAMT, CCR8, CDK11A, RYBP, CRK, FGF2, WFDC5, NLRP2, MCM2, PPAN, CXCL12, IFNG, HRAS, GSTO1, CTSB, HTATIP2, LSR, PTPN2, BCL2, PCSK9, ERBB4, SREBF2, EPHB6, KCNIP3, LCK, NWD2, DDB2, BCL2L12, NOTCH2, IFI35, BEX3, CD69, NLRP6, AMIGO2, PTK2B, IL9, DUSP16, PDCD7, ARHGDIB, TBX5, IL1RAPL2, HSPB8, RAF1, ABI1, GAPDH, TIRAP, NAIP, FKBP8, TTLL1, CFLAR, PLSCR4, IL17RD, GOLGA3, SULF1, KRTAP5-9, CAPNS1, PAX7, TNFRSF10B, RPLP0, CTNNBL1, PSMD11, TRIM37, KRTAP4-8, ABL1, ID1, HMOX1, FDXR, PROS1, AIFM1, PSEN1, ANK3, DIDO1, MAPT, TNFAIP3, BFAR, TICAM1, ENAH, PTGDS, NOTCH4, MAPK1, HDAC3, BCAN, IRAK2, LALBA, GSN, MDM2, TRAF5, ADCYAP1, GLRX, PECAM1, HLA-B, RAPGEF1, BCLAF1, C4BPB, UTRN, DAPK2, MAP3K10, CYP1A1, LRP1, TNFAIP8, CABIN1, ELMO2, SLK, APCS, EGLN3, BCL2L14, CLDN5, ZMYM4, BIN1, RAD21, MT2A, FGFR2, CRP, HMGCR, BRAF, RAC2, HNRNPU, PIAS4, CBX4, DNAJC3, PSIP1, CALCRL, BCL2L10, SFTPA1, TERF1, CASP5, FAH, ING5, RFFL, CXCL8, SFRP1, MIB1, NOD2, ITPK1, TNFSF9, AATF, DNASE1L1, CXCR4, IFNA1, PDCD1, WDR1, TBK1, LGALS9, RHOA, TNFRSF11A, TP73, SIGIRR, MALT1, CEACAM1, NFKB1, UNC5C, HRK, PDCD6, SOD2, CSE1L, BCL2L1, IRF3, CD86, HDAC5, GPR65, STRADB, TLR7, CD24, CASP8AP2, CHMP5, CASP9, IL36R, THPO, CDK13, CLN3, GORASP1, LGALS7, TFF1, TLR10, NME3, CCNL2, TADA3, KCNA3, ORM1, PDCD4, SSTR3, IFI16, TNFSF12, GON7, ARPC2, WRAP73, CISH, AKT2, IRF4, TEP1, CREB1, SELENOO, PDE4A, NR4A1, MUC1, EPHA2, PKD1, WTAP, POGK, CIDEB, S1PR2, CAPN10, PDE4B, USO1, TLR2, PARP1, SOX4, PPP1R13B, RPS6KB1, CSF2, MIF, GFER, SRP72, NLRP11, RALBP1, BAG3, CDK4, ATF6, CAV2, APP, BMP4, PTMA, PPIC, RTN3, PIN1, NFATC2, SLC8A1, TWIST1, NFAT5, AZI2, HIPK2, SAV1, CCT5, ZDHHC16, LGALS3, AIMP1, PAK1, EMP2, AKT1, PTTG1, SHB, PIM1, BNIP1, TRAFD1, AGTR2, ZFP91, CRYAA, ATG4C, PML, PLA2G4A, CTNNB1, NRAS, FGF7, TNF, DEDD, GTF3C3, MYLK, PDCD10, DESI2, LTBR, NME1, ATRAID, BLM, TXN, EMP3, BAD, ITGB2, RBL2, GSK3B, CAMLG, IL15RA, LAMC2, P2RX7, GDF15, TNFSF11, IGFBP5, ATG5, CCAR1, GZMK, TNFRSF10D, GRIK1, HGF, PDE4D, IFNA2, TRIM69, PHLPP1, PTPN13, PERP, SPIN2A, TRIM39, RARA, SERPINB9, EDA2R, PPM1D, EIF5A, ELP2, GAS2, BAX, NDRG1, BIRC7, MAPK11, BMF, STK17B, TGFB1, EGLN2, FOXO4, SMAD7, SAA1, TRADD, DDX54, HSPA1A, IL1RAP, TTLL2, VEGFA, TFAP2B, MYC, NR4A2, DIABLO, RASA1, SERPINB2, ERAL1, NCAM1, LYAR, XIAP, BAG6, DAPK1, TP53I3, JAG1, SMNDC1, PTK2, TXNDC5, TM2D2, WDR12, NCOA6, PAX3, CYFIP2, HLA-C, ERBB2, MET, CRADD, CDK5R1, PLA2G2A, IGFBP1, CARD10, EXOSC3, RBMS2, MADD, SIVA1, BTK, UBE4B, NRP1, TM2D3, RNF216, MYO18A, WEE1, JUND, ANP32E, TLR4, MEP1A, REG3A, MBD1, NUMA1, IGF2R, EI24, WWC2, ITGAM, TOB1, HLA-G, DAP, EBAG9, CCL2, MAGEE1, IKBKG, IRF1, LGR4, MED1, MTOR, APPL1, BMP6, FOS, PLD2, STEAP3, HDAC1, BCL6, DBNL, RUVBL1, TMBIM6, ABCC6, MAPK14, TIAM1, SON, SOX5, RIPK3, ATG4A, MAP2K3, MOAP1, NOD1, PPIB, PTEN, MX1, MCL1, PPM1A, PPP2R1B, PAX2, SFRP4, HLA-A, LAMTOR5, BIRC3, RBM5, DUSP6, GNRH1, CAPN2, GZMA, CD40LG, INPP5D, GRIK2, ANP32A, INS, PLK1, CARD6, CD58, STAT6, LSM12, SNCB, TRAF4, MORC1, PLD1, BRWD1, EAF2, RNF7, MMP9, MME, UBE2K, YWHAE, GPX1, WDR7, PRKAA1, GRB2, XRCC5, STAT5B, DAP3, CDC42, APOE, UBA7, ING3, PDE1B, DFFA, EGLN1, ANK2, SPTLC1, EDA, ATG4B, PPIA, RASSF5, TNFRSF6B, EXOSC8, PRPF8, P2RX1, RAD51B, FCMR, S1PR3, RIPK1, CSNK2A1, COQ8A, IGLL5, NOTCH3, TGFBR2, COMMD7, GSPT1, GORASP2, RNF34, ANGPTL4, MNDA, NRGN, CD80, IFT122, ELMO3, SERPINB4, MYD88, PDE3B, BCR, ELP1, KRTAP13-4, ATM, SHC1, PAK4, RNASEL, TGM2, NLRP1, CASP14, ZNF443, CARD8, IL7, MAPK10, SHC3, MKKS, TNFSF10, MPO, ANP32B, AXIN1, LMTK1, BCL10, REL, TFDP1, MAP2K1, ABL2, COL18A1, GADD45B, BCL2A1, JUN, IL2RB, IRF5, TNFRSF25, CD47, TRAF3, MAP3K6, CEBPA, ETNK1, FKBP15, CD5L, SGPL1, TFDP2, AIFM2, RHOT1, USP2, MAGEH1, HSPD1, BCL2L11, TP53AIP1, P2RY4, MAP2K2, PTGS2, KIR2DL1, GNLY, P2RY6, CSF3, AR, XRCC6, CYLD, PLAGL1, LATS1, IL6ST, COPS6, PROC, FHIT, PROCR, OAS1, CAV1, IL18R1, MAP3K5, IL7R, NUCLEOLIN, IL19, HSPB2, SIRT1, CASP6, DNAJB13, KRTAP9-2, EDIL3, ALK, CCR7, PKMYT1, MYBL2, ATR, WDR41, ZMAT3, PLIN3, PPP1CA, SCARB1, NME5, WT1, GSTP1, IFNB1, POLR2A, CD28, MFGE8, PKN1, PDCL3, WDR13, TP53, LRRC8C, MTA2, MKI67, CD27, LDOC1, TLR6, BTRC, CXCL11, SPOP, PARP2, CCND3, TRAF7, CYC1, IKZF3, PPP1R12A, NFKBIA, PRKCD, CACNA2D2, HCLS1, CLK2, CASP10, CTLA4, DNAJA3, CCND1, ATF3, ITGAV, SPATA3, IL3, NLK, TNKS, WNT1, TRAF2, ASAH2, ANXA5, PYHIN1, EGFR, TRIM35, ERCC6, SNRNP70, SH3BP5, TTLL4, GDNF, FEM1B, NDUFA13, FAF1, RB1, ANXA7, TP53BP2, COMP, JADE1, BOK, FBXO30, BIRC5, VAV1, ICAM1, BIK, TNFSF4, TRIB3, BID, PHB1, SARM1, GAB1, CD33, LGALS12, GATA6, SFN, TSC1, FASTK, CORO2A, FAS, MCM7, FADD, ZFP36L1, STX11, ELMO1, TNFSF13, PYDC1, ABCA1, BNIP3, TTL, PSMD13, FCGR2A, CREBBP, BARD1, CHEK2, ZFTRAF1, DPP7, TNFSF8, ANK1, IKBKB, IL1RAPL1, AKT3, UNKL, DKK1, HIF1A, F7, UGCG, IGF1R, IGH, NFKB2, UNC5B, TIMP3, RNF151, CAT, PEA15, TIAL1, MMP2, MAPK8IP2, CXCL10, NLRP12, ENC1, TLR3, BCL2L2, MAX, CASP4, TNFRSF1B, NFATC3, PDIA2, BMP2, NLRC3, RBMS1, RELB, PSMD12, BAG4, FOXO3, CCR3, SERPINB5, CASP8, IL9R, DOK1, NLRP5, MTCH1, DYNLL1, AGAP2, DPF2, THBS1, IL1B, RHOT2, IL10, TRPS1, BTG2, DFFB, CDK2, HTRA2, PTGES, TNFRSF18, PRKCH, CRYAB, TNFRSF1A, CCNB1, TNFSF13B, RGS3, TIMM50, HMGA1, MAEA, TGFBI, HDAC7, CHRM3, CLU, TIA1, NUCKS1, BNIP2, IL2, ING1, WDR6, ABCC8, MAPK8, BRCA1, CD8A, RBMS3, TNFRSF4, GPR132, TLR1, MAP2K4, HSPB1, HDAC9, TNFRSF14, BNIPL, CREM, CDK11B, PMS2, TOP3B, GZMH, ING4, TNFRSF12A, MRPS30, IL18, CXCL9, DCC, VCAN, SNCA, PCDH11Y, NFATC4, CTTN, PSEN2, PEF1, SOD1, CLPTM1L, JUNB, NLRP14, CCNE1, ALB, OPA1, STK24, RHOB, PLK3, GJB2, CALR, CD36, NCKAP1, PECR, PIDD1, TUSC2, TMCO1, NFATC1, GRIK3, ZBTB32, ING2, PTPRC, TLR9, PRKCE, RAB5IF, WDR3, PLCG2, PLAC8, ADM, MEFV, IL24, SRPRB, CENPC, MCTS1, IL6, DHCR24, IL4R, FAF2, PDCD6IP, NLRP9, IL12A, ITGB8, DAPK3, THAP1, SIAH1, CARD11, GRID2, GJA1, SET, MSX2, TDP1, IL2RG, BIRC6, PAWR, PRTN3, STAT3, CD99, NLRP13, PDCD2, EGR2, TRAF6, CFTR, RELA, SGK1, PPM1F, NOS2, MYB, ACHE, FXR1, STK17A, BCOR, CCL1

Column: 1471-2407-6-221-S3.xls-SAM_Output-Unnamed_3
Genes (97): NCOA6, TP53I11, ANP32E, BAG3, DAP3, SREBF2, HSPA1B, PTGS2, JAG1, THOC1, TOB1, USP7, MAPT, XRCC6, MAP2K3, FASN, NUCKS1, SNRNP70, TNRC6C, AATF, TXN, CDK2, NUCLEOLIN, LGALS9, TTL, COQ8A, TDP1, IRAK2, SET, MAPK1, ZFP91, HIF1A, DDIT3, WTAP, RAD21, RABEP1, DPF2, NCKAP1, ITGAV, DHCR24, CRADD, CORO1C, GAGE7, IKBKG, IGFBP5, PDCD5, CTNNB1, EIF4G2, GTF3C3, PTEN, IFI35, TFDP1, ANXA5, PARP4, MT-ATP6, CSE1L, STAT5B, PRPF8, PHLDA2, CCAR1, LYAR, CABIN1, RNF34, PPP2R1B, STK4, TRAF1, SPATA4, IL10RA, SON, DDB2, IFI16, PSMD11, EIF3M, MYBL2, WDR12, BIRC6, CTNNBL1, CCT5, SRP72, TNFRSF6B, CLDN3, TMBIM6, RAC1, AURKA, NRAS, FERMT3, TOP2A, ABCC8, MAPK8IP2, LGALS12, NFATC2, CD99, IL10, IL18, DYNLL1, AIMP1, RARA

Column: 1471-2407-6-221.nxml--Gene_symbol
Caption: study, 130 differential expression genes due to reduced expression of β-catenin were identified (Table **2**)  List of representative genes upregulated in the HeLaT-β-catenin-RNAi cells following treatment with DOXAATFBAG2BAG3CTNNB1DAP3FADDHIF1AMYBL2NFKBIAPDCD5PDCD6IPPTENTP53BP1TP53I11
Genes (14): AATF, NFKBIA, BAG3, PDCD5, TP53I11, CTNNB1, MYBL2, PTEN, DAP3, TP53BP1, PDCD6IP, BAG2, HIF1A, FADD
